Paper: PMC8805202
Source: Rummagene, which extracts columns of genes from supplementary tables. Genes are given as human symbols even where the study used another organism, and not in the table's order.

Column: enu-eN-NWR-0379-21-s06.xls-Supplemental_Table_1-Kinase
Genes (44): AKT1, ATM, CAMK4, CDK2, CDK4, CDK5, CDK6, CSF1R, DAPK3, EGFR, GRK1, GRK2, GRK5, ILK, KIT, KRT7, MAP2K1, MAP2K2, MAP2K3, MAP2K6, MAP2K7, MAPK1, MAPK10, MAPK11, MAPK12, MAPK14, MAPK7, MAPK9, MTOR, NEK2, NEK3, NEK6, NEK9, PAK1, PHKA2, PKD1, PRKDC, PRKG1, PRKG2, PTK2B, ROCK1, RPS6KA1, TXK, UHMK1
